Source: Rummagene, which extracts columns of genes from supplementary tables. Genes are given as human symbols even where the study used another organism, and not in the table's order.

Genes (53): CSMD1 PACRG OTUD7A KCNF1 SPAG16 NDUFA11 BORCS6 CLRN3 PRKN DLG1 ANK3 AGBL1 GUCA1C RASL11A PRKG1 TINAG PLPP3 HAPLN1 RFX3 ADAMTS19 STK10 SMC4 MEGF11 BRAT1 PTPRD ERCC8 NEGR1 EFNA2 NRXN1 AKAP7 KALRN BICC1 ADAMTS18 HERC4 NIPBL NKAIN1 CPEB3 ALDH1A1 GRIK2 NRIP1 LAMA4 ATP1A1 TENM4 PSD2 PGLYRP2 CNTNAP5 PCP4 HSF2 CHD1 KCNJ3 KCTD18 TENM1 LURAP1L
Column: ECE3-16-e72962.nxml-TABLE_1-Gene

Genes (19): ALDH7A1 CTIF NOX4 MSRA ADAMTS19 SOX14 MAML2 ERCC8 MEGF11 VLDLR NPHP4 GDPD5 GAB3 PPP1R1C SUPT20H DOCK11 AKT3 SMARCA1 ADGRD1
Column: ECE3-16-e72962.nxml-TABLE_2-Gene

Paper: PMC12853319
